Gene lists read by software from the paper's tables and supplementary files (Rummagene). Names were converted to human gene symbols, whatever the organism studied; row order is not kept.

Genes (7): ATP5PF, F2, F3, F5, F7, F8, F9
Column: BMRI2013-563651.nxml--Batch_code
Caption: The drug content, swelling ratio, porosity, and density of factorial batches are shown in **Table 5**  Drug content, swelling ratio, porosity, and density of factorial batchesF1F2F3F4F5F6F7F8F9

Paper: PMC3747347
